Paper: PMC6161791
Gene lists read by software from the paper's tables and supplementary files (Rummagene). Names were converted to human gene symbols, whatever the organism studied; row order is not kept.

Column: oncotarget-09-33290.nxml--Gene_name
Caption: addition to the previously reported 15 cell cycle-related genes [5, 6], our strategy revealed 2**3**  Breast cancer biomarkers In Silico analysis: Metastasis vs primary*CCNE2CENPALIN9RUNDC1BRCA2CCNB1CDC25ACDC25CCDKN2D
Genes (9): BRCA2 LIN9 CCNB1 CCNE2 CDC25A RUNDC1 CENPA CDC25C CDKN2D
